Paper: PMC11017616
Source: Rummagene, which extracts columns of genes from supplementary tables. Genes are given as human symbols even where the study used another organism, and not in the table's order.

Column: 12916_2024_Article_3385.nxml-Table_2-Nearest_genes
Genes (9): HBS1L, CAPSL, ZC2HC1A, BAK1, RIN3, TRAF3IP2, FLT3, IQCJ-SCHIP1, ERG

Column: 12916_2024_3385_MOESM2_ESM.xlsx-Table_S7-Unnamed_13
Genes (179): GLDC, TRAF3IP2, LEMD2, REV3L, WIPF2, KIFC1, MSL1, CDC6, NEUROD2, MED24, ZBTB22, TG, PIP4K2A, LRP1, GSDMA, MLN, GMEB2, ARID5B, ZPBP, RAPGEF6, MLLT10, TMEM39A, MFSD6, ZBTB46, GRB10, NR1D1, SPMIP7, PHF1, CEP43, RNASET2, PKIA, RARA, SBK1, RAD50, DNAJC1, STMN3, PFDN6, IL13, MIEN1, ERBB2, HBS1L, ZGPAT, FLT3, UGT3A2, RAPGEFL1, GRB7, ARFRP1, SGF29, GDF9, LONRF2, TPD52L3, PDLIM4, ZPBP2, B3GALT4, CD58, DLD, PPP1R1B, LIME1, CCL2, FBXL20, CLN3, IL7, GLS, APOBR, PGAP3, SDR9C7, RDH16, ACSL6, CASC3, SEPTIN8, GOT1, CCL11, ARHGAP31, RTKN2, RABEP2, NPIPB8, IL4, FIGNL1, PACSIN1, CDK12, TCEA2, PNMT, TMEM71, ATXN2L, STAT4, CSF3, RGS19, NR3C2, HSPA4, TAPBP, BAK1, LHPP, CCL7, CUTA, UGT3A1, CDKN2B, POGLUT1, SPNS1, OPRL1, FAM53B, AFF3, CAPSL, PLA1A, IRF1, P4HA2, IL12A, ZBTB9, ABRAXAS2, TCAP, DNAJC5, PHF20L1, MED1, SLC60A2, ITPR3, SLC22A4, NEMP2, ZC2HC1A, UBE2D3, CD80, DAXX, CHST10, STARD3, DDC, IL3, IL7R, ATP2A1, SLC2A4RG, SKIDA1, CCNI2, CD19, SYNGAP1, IKZF1, SPEF2, GATA3, CENPE, ORMDL3, MANBA, NFATC2IP, STAT1, LAMB1, ZNF300, SLC22A5, DNAAF11, RPS18, SULT1A1, IP6K3, CDC42SE2, WDR46, FNIP1, KIF3A, SLC9B1, EEF1AKMT2, SCHIP1, IL33, TOP2A, NFKB1, RTEL1, LAT, NAB1, GSDMB, UQCC2, RASGRP1, SULT1A2, MYB, VWC2, LRRC3C, THRA, TUFM, IL27, CSF2, VPS52, CCR6, SH2B1, GJD3, STAT6, PSMD3, DDX6, IRGM, PHLDB1

Column: 12916_2024_3385_MOESM2_ESM.xlsx-Table_S7-Unnamed_14
Genes (180): IL7, ZC2HC1A, RARA, DDC, SYNGAP1, RGS19, CD19, CENPE, UGT3A1, KIFC1, MFSD6, CCNI2, PDLIM4, CUTA, ZBTB46, RAPGEFL1, DNAJC5, SCHIP1, IL12A, GATA3, DAXX, GLS, RAPGEF6, TG, ACSL6, SLC2A4RG, CLN3, CSF2, TAPBP, SPNS1, LONRF2, SKIDA1, PIP4K2A, MSL1, SH2B1, LRRC3C, MLN, FLT3, RAD50, TMEM39A, IL27, CDKN2B, SBK1, ERBB2, RASGRP1, MLLT10, FBXL20, NFKB1, LAMB1, POGLUT1, IRGM, SLC22A5, CDK12, CD58, ZBTB9, LAT, LRP1, RTEL1, SLC9B1, AFF3, IL33, PACSIN1, KIF3A, GJD3, TPD52L3, DNAJC1, IRF1, GLDC, FAM53B, CEP43, REV3L, THRA, CDC6, CCL2, SULT1A1, IL3, GRB7, PPP1R1B, SEPTIN8, ZGPAT, STAT6, SPEF2, FIGNL1, UQCC2, NAB1, RPS18, TCEA2, NEUROD2, CCR6, TUFM, STARD3, GSDMA, SULT1A2, SPMIP7, IL4, ZBTB22, PHF20L1, ABRAXAS2, STAT1, ZNF300, TMEM71, MED24, RNASET2, P4HA2, TRAF3IP2, ZPBP2, PSMD3, ATP2A1, CHST10, PNMT, APOBR, OPRL1, MIEN1, SDR9C7, DLD, STAT4, PHLDB1, DNAAF11, CAPSL, DDX6, HBS1L, PFDN6, PLA1A, VPS52, ZPBP, NPIPB8, ITPR3, SGF29, IL13, WDR46, MANBA, FNIP1, BAK1, PKIA, CCL11, SLC22A4, RTKN2, STMN3, ARID5B, RABEP2, ARFRP1, CDC42SE2, GDF9, UBE2D3, LEMD2, NEMP2, GOT1, NR1D1, IP6K3, CCL7, GRB10, IL7R, RDH16, NFATC2IP, IQCJ-SCHIP1, LIME1, EEF1AKMT2, TCAP, CSF3, ORMDL3, TOP2A, SLC60A2, B3GALT4, VWC2, IKZF1, MED1, CD80, MYB, CASC3, LHPP, GSDMB, HSPA4, PGAP3, WIPF2, ATXN2L, GMEB2, UGT3A2, ARHGAP31, PHF1, NR3C2

Column: 12916_2024_3385_MOESM2_ESM.xlsx-Table_S8-Table_S8_Information_of_pleiotropy_genes_identified_by_MAGMA
Genes (178): MFSD6, CCL2, KIF3A, NEMP2, CD58, CUTA, CHST10, TUFM, SPMIP7, KIFC1, GSDMB, STAT1, CCL11, SLC9B1, DAXX, ERBB2, SPNS1, STARD3, CCR6, PDLIM4, DDC, NR3C2, ITPR3, IRGM, SLC60A2, FAM53B, WIPF2, AFF3, RABEP2, SKIDA1, SYNGAP1, SH2B1, NPIPB8, RAPGEF6, RAPGEFL1, IP6K3, RARA, ATP2A1, MIEN1, MED24, RTKN2, ZBTB46, NR1D1, ZNF300, MSL1, NEUROD2, SLC22A4, IRF1, CDC6, IL7, IL13, GRB7, PIP4K2A, GDF9, ABRAXAS2, GLS, ARHGAP31, MLN, IL12A, GSDMA, TMEM39A, DDX6, SULT1A2, LEMD2, CD80, PGAP3, PHF1, GOT1, ZBTB22, IKZF1, TG, ZPBP, FBXL20, OPRL1, DNAAF11, CASC3, TCEA2, STAT6, CENPE, IL7R, IL33, GLDC, CSF3, FIGNL1, UBE2D3, P4HA2, B3GALT4, NFKB1, CSF2, DNAJC1, STAT4, ACSL6, PNMT, ZC2HC1A, ZBTB9, LAMB1, LAT, SGF29, UGT3A1, CD19, RAD50, PSMD3, WDR46, MANBA, HSPA4, PLA1A, SPEF2, GMEB2, FLT3, CDKN2B, LIME1, RTEL1, GRB10, CAPSL, THRA, SDR9C7, PKIA, IL27, REV3L, HBS1L, ARID5B, VWC2, CEP43, STMN3, MLLT10, GATA3, PHF20L1, APOBR, RPS18, SCHIP1, MED1, IL4, VPS52, RNASET2, TRAF3IP2, SLC22A5, ZGPAT, SLC2A4RG, BAK1, SEPTIN8, GJD3, ARFRP1, TAPBP, RGS19, RDH16, NAB1, LHPP, ATXN2L, CCL7, LONRF2, LRRC3C, UQCC2, TCAP, SULT1A1, PPP1R1B, TPD52L3, PFDN6, MYB, FNIP1, ORMDL3, PACSIN1, CCNI2, DNAJC5, IL3, RASGRP1, POGLUT1, DLD, EEF1AKMT2, PHLDB1, NFATC2IP, CDC42SE2, SBK1, CDK12, LRP1, UGT3A2, TOP2A, ZPBP2, TMEM71

Column: 12916_2024_3385_MOESM2_ESM.xlsx-Table_S8-Unnamed_2
Genes (176): SLC60A2, CASC3, MYB, GLDC, TOP2A, ZNF300, GJD3, MLLT10, GRB10, GATA3, UBE2D3, HBS1L, FLT3, CEP43, RAD50, ZBTB9, IL33, LRRC3C, MFSD6, TMEM39A, ATXN2L, PNMT, LIME1, MED1, CDC6, SLC22A4, LEMD2, REV3L, WIPF2, GOT1, GRB7, RDH16, NEUROD2, IL13, CCL11, IRF1, ERBB2, NR1D1, IL7R, CSF3, VPS52, DDC, TCAP, TUFM, STAT4, IP6K3, SLC22A5, ZBTB22, BAK1, CDK12, NFATC2IP, ABRAXAS2, MSL1, PDLIM4, THRA, ORMDL3, LONRF2, PLA1A, KIF3A, LAMB1, SCHIP1, ZC2HC1A, PHLDB1, PKIA, SPEF2, WDR46, OPRL1, STAT1, TMEM71, GMEB2, SLC2A4RG, STAT6, LRP1, CD58, SDR9C7, RARA, SYNGAP1, TPD52L3, DAXX, ACSL6, PSMD3, IL3, IL27, ARHGAP31, VWC2, TCEA2, TG, IL4, IQCJ-SCHIP1, LAT, MANBA, CDC42SE2, STMN3, B3GALT4, STARD3, SLC9B1, NR3C2, ARFRP1, SBK1, PHF1, PFDN6, ZPBP2, PIP4K2A, CCL7, POGLUT1, SKIDA1, CUTA, FBXL20, RABEP2, SULT1A1, MIEN1, PACSIN1, APOBR, CLN3, NFKB1, RAPGEFL1, ZGPAT, AFF3, TAPBP, IL12A, NPIPB8, CCNI2, P4HA2, SH2B1, ITPR3, NEMP2, FNIP1, PHF20L1, IL7, UQCC2, SPNS1, CCL2, RTEL1, DNAAF11, HSPA4, ARID5B, IRGM, SGF29, UGT3A2, DLD, RGS19, CENPE, GSDMA, RASGRP1, SULT1A2, GLS, MLN, GDF9, CD19, RPS18, SEPTIN8, GSDMB, FIGNL1, CAPSL, RTKN2, TRAF3IP2, MED24, ATP2A1, LHPP, PPP1R1B, SPMIP7, RAPGEF6, ZBTB46, PGAP3, CDKN2B, CSF2, CHST10, FAM53B, CD80, IKZF1, CCR6, UGT3A1, DDX6, ZPBP, KIFC1, EEF1AKMT2

Column: 12916_2024_3385_MOESM2_ESM.xlsx-Table_S9-Table_S9_Expression_value_of_pleiotropy_genes_identified_by_MAGMA_in_different_tissues_from_GTEx; 12916_2024_3385_MOESM2_ESM.xlsx-Table_S9-Unnamed_1
Genes (177): IL7R, PNMT, MFSD6, LAMB1, SLC9B1, WIPF2, FLT3, SH2B1, IL3, ZBTB46, P4HA2, STAT4, ERBB2, TCAP, MSL1, IRF1, ZBTB22, RPS18, DAXX, PHF1, ZC2HC1A, ZGPAT, SPEF2, TAPBP, CAPSL, NR3C2, CCL11, PLA1A, IRGM, IP6K3, ABRAXAS2, ARID5B, UGT3A2, BAK1, FBXL20, TOP2A, NEMP2, CSF2, NEUROD2, GDF9, RARA, SDR9C7, PHF20L1, GRB10, CCR6, SCHIP1, MANBA, NFATC2IP, PFDN6, ATXN2L, PDLIM4, DNAJC1, HBS1L, EEF1AKMT2, RGS19, FNIP1, NR1D1, SPNS1, IL12A, RAPGEF6, ORMDL3, PPP1R1B, LONRF2, NAB1, CUTA, ZPBP, LIME1, SEPTIN8, CSF3, TCEA2, UGT3A1, CEP43, STAT6, CDC6, MLN, RNASET2, TUFM, VPS52, RDH16, LRP1, CENPE, CCL7, CCL2, POGLUT1, IL27, TMEM39A, MED24, ARFRP1, PGAP3, PSMD3, CHST10, FAM53B, IL4, SLC22A4, CD80, ZPBP2, MIEN1, SLC22A5, GLDC, SYNGAP1, RASGRP1, TG, OPRL1, CDC42SE2, DNAJC5, ITPR3, REV3L, LHPP, CDKN2B, ACSL6, DLD, SBK1, IL7, PKIA, IL33, KIFC1, IKZF1, NFKB1, DDX6, PACSIN1, TRAF3IP2, STMN3, LEMD2, SLC2A4RG, PHLDB1, RAD50, LAT, GSDMB, MYB, GRB7, SULT1A1, NPIPB8, WDR46, ZNF300, DDC, LRRC3C, CDK12, GATA3, PIP4K2A, TPD52L3, FIGNL1, KIF3A, SGF29, UBE2D3, SLC60A2, GSDMA, SKIDA1, GLS, STARD3, AFF3, DNAAF11, GJD3, IL13, GMEB2, THRA, ARHGAP31, CD58, GOT1, B3GALT4, VWC2, SULT1A2, MLLT10, TMEM71, SPMIP7, RAPGEFL1, ATP2A1, RTKN2, HSPA4, APOBR, RTEL1, RABEP2, UQCC2, STAT1, CD19, CCNI2, MED1, CASC3

Column: 12916_2024_3385_MOESM2_ESM.xlsx-Table_S15-Unnamed_12
Genes (61): SPEF2, IL3, GRB10, NOTCH4, RTKN2, NR1D1, DDX6, RNASET2, GATA3, ITGB8, CCL20, CBFA2T3, IL7R, CEP43, IL27, TPD52L3, IKZF1, CCL19, MED1, NFKB1, PHF19, IP6K3, CCL2, RASGRP1, CDK12, MLN, SPMIP7, PKIA, MLLT10, ENPP5, GRB7, HBS1L, ARRDC2, DRD3, CALM3, INPP1, IL4R, STARD3, OR10A3, ZBTB9, ITGAM, GLDC, ZPBP2, NAB1, PSMD3, IKZF3, CD80, CSF2, GPR12, CCL11, STAC2, SMIM3, AFF3, NEUROD2, TGFBR1, LRRC3C, SLC22A5, FAM171A1, NCF4, IRF1, CCL21

Column: 12916_2024_3385_MOESM2_ESM.xlsx-Table_S15-Unnamed_13
Genes (58): IKZF3, TRAF1, CCR6, MANBA, PTGS2, IKZF1, CCL7, ITGA8, CDH12, CSF2, GSDMB, PPP1R1B, PTGIR, GLS, IL7R, CCL21, NLRP10, DLD, CCL8, IL33, PTGFRN, ZPBP2, NUPR1, TCAP, ACSF3, CD58, CAPSL, MYB, TPD52L3, ITGAX, CCL2, NAB1, MSL1, NEUROD2, FBXL20, CCL22, IL4, LEMD2, KRTCAP2, DMRTA1, UGT3A1, ADPRH, IL5, CCL20, IL21R, ITGA4, IRGM, SPATA31F1, COBL, GSDMA, CSF2RB, DDX6, MFSD6, CDK12, CSF3, UHRF2, DNAJC1, ZC2HC1A

Column: 12916_2024_3385_MOESM2_ESM.xlsx-Table_S15-Unnamed_14
Genes (113): PLAT, GSDMB, PNMT, DDX6, KIF3A, MED17, POGLUT1, ATG5, LAMB1, RNASET2, DDC, STAT1, CCR6, ATG3, ARHGAP31, TGFBR3, SH2B1, CLN3, RAD50, PHF19, LAT2, STAT4, GATA3, CD58, MED1, CCNI2, MTG1, TGFA, NAB1, ZPBP2, IP6K3, GSDMA, PHF20L1, TMEM71, NR1D1, ZGPAT, SLC22A5, MLLT10, ITPR3, LHPP, NLRP11, ERBB2, SPEF2, AFF3, LRP1, TGFBR1, RASGRP1, GLS, RAPGEF6, PIP4K2A, FBXL20, ITGA4, PTGES, TG, MANBA, IL27, NFKB1, CSF3, PSMD3, CDC42SE2, MYBPC3, PPIL4, PHF14, MLN, IL33, ACSF3, IRF1, RTKN2, MED24, ATXN2L, PTGFR, SLC2A4RG, MRPS18A, ITGB8, TMEM39A, THRA, IL4R, PGAP3, ARID5B, IRGM, MSL1, ITGAV, PTGIR, SBK1, STAT6, LRRC3C, ITGA8, SLC9B1, ITGAL, NLRP12, GRB10, ITGAX, FLT3, IKZF1, P4HA2, IL7R, ITGAM, CD80, IQCJ-SCHIP1, FNIP1, CCL20, CCL22, ZBTB46, PHLDB1, ARFRP1, LRP1B, CSF2RB, CAPSL, GLDC, STARD3, ORMDL3, NLRP1, DNAJC1
